Paper: PMC5688132
Gene lists read by software from the paper's tables and supplementary files (Rummagene). Names were converted to human gene symbols, whatever the organism studied; row order is not kept.

Column: 41598_2017_Article_15461.nxml--Antigen
Caption: used for the identification of NKT cells and developmental stages are listed in Table **1**  List of antibodies used for multiparametric NKT cells analyses in this studyCD1d-tetramerCD3εCD8αCD44NK1.1B220CD4CD69CD122Ly6CLy49C/ICD62LCD25TNFR1TNFR2Isotype controlOX40GITRCD95/Fas
Genes (10): TNFRSF1A, PTPRC, CD69, TNFRSF1B, CD44, TNFRSF18, SELL, CD4, TNFRSF4, IL2RB
